Paper: PMC10666204
Source: Rummagene, which extracts columns of genes from supplementary tables. Genes are given as human symbols even where the study used another organism, and not in the table's order.

Column: btad662_supplementary_data.docx-2-Gene_name
Caption: from 13 778 to 1000, which is optimal by experimental verification, as shown in **Supplementary Fig. S5**  Click here for additional data file
Genes (8): ATP2B1 WNT9B NSF AGGF1 CASZ1 PRKCZ GRM7 MTX2

Column: btad662_supplementary_data.docx-3-Gene_name
Caption: from 13 778 to 1000, which is optimal by experimental verification, as shown in **Supplementary Fig. S5**  Click here for additional data file
Genes (8): TERF2IP MT-ND2 MLX KIF1A TUBA8 AUTS2 ANG AVP

Column: btad662_supplementary_data.docx-3-Gene_name_1
Caption: from 13 778 to 1000, which is optimal by experimental verification, as shown in **Supplementary Fig. S5**  Click here for additional data file
Genes (6): IL2RA RPL35 AFG3L2 ATP2C1 RARS1 KARS1

Column: btad662.nxml--Gene_name
Caption: genes with SSLpheno, where 65 genes are true positive while 71 are false positive. **Table 10**  The top 15 predicted false positive genes of pneumonia with supporting literatureIL12RB1HMBSACE2IL-7IREB2HPGDDNAL4ANO3DAB1KREMEN1SEC24DMTM1FOCADTYRP1
Genes (14): IREB2 IL12RB1 HPGD FOCAD SEC24D ACE2 KREMEN1 ANO3 MTM1 HMBS TYRP1 DNAL4 DAB1 IL7
